Paper: PMC12447888
Source: Rummagene, which extracts columns of genes from supplementary tables. Genes are given as human symbols even where the study used another organism, and not in the table's order.

Column: main.nxml-Table_4-Gene_ID; main.nxml-Table_4-Gene_name
Genes (22): OR1Q1 OR1D2 OR2T2 OR2A2 OR1E1 OR2B6 OR1G1 OR5M10 OR4D1 OR6C75 OR7A5 OR4C11 OR2J2 OR2B11 OR2T1 OR8B8 OR1I1 OR6C65 OR12D2 OR4A47 OR5B21 OR10H2

Column: main.nxml-Table_5-Gene_ID; main.nxml-Table_5-Gene_name
Genes (16): S1PR1 SSTR5 ADCYAP1R1 FFAR1 MAS1 BDKRB2 TAS2R60 GADD45GIP1 MC5R CCR8 P2RY8 GRP MAS1L GADD45G P2RY10 XCR1
